Paper: PMC8616065
Gene lists read by software from the paper's tables and supplementary files (Rummagene). Names were converted to human gene symbols, whatever the organism studied; row order is not kept.

Column: cells-10-02862.nxml--Unnamed_0
Caption: CRC progression by mediating different cell growth-related pathways and molecules in CRC cells [17,18] (**Table 1**)  HSPs localization, function, and their role prognostic markers in CRC. ER: Endoplasmic reticulum, ECM: Extracelluler matrix, F-FDG:Fluorodeoxyglucose (18F), EMT: Epithelial mesenchymal transition, OS: Overall survival, ROS: Reactive oxygen species, pT: post-therapy, RTK: Receptor tyrosine kinase, UPR: Unfolded protein response, RFS: relapse-free survival, NF-κB: Nuclear factor kappa B, IGFBP7: Insulin-like growth factor binding protein 7, AMPK: AMP-activated protein kinase, STAT3: Signal transducers and activation of transcription 3HSP90 familyGRP94TRAP1HSP70 familyGRP75GRP78sHSP familyHSPB3HSPB5HSP60 familyHSP110
Genes (6): TRAP1, HSPA9, HSP90B1, HSPA5, HSPB3, CRYAB
